Source: Rummagene, which extracts columns of genes from supplementary tables. Genes are given as human symbols even where the study used another organism, and not in the table's order.

Genes (90): SERPING1, GNLY, SAMHD1, FAM222B, HTRA1, ATG9B, DNASE2B, NIPAL2, SLC22A5, TNFSF10, TRNP1, FOXG1, TPP1, NPAS2, CDKN1A, SRCIN1, IRF8, DALRD3, TNFRSF10B, CLCNKB, GGCX, TAP1, ACP5, EGR1, OLFML2A, ABTB2, MTMR11, PPP1R1B, MCOLN1, BTN3A3, RHPN1, CCL26, BTBD6, TMEM82, GPRC5A, LY96, TMEM140, SPHK1, TAPBP, SMIM24, CBX7, CNGA4, CCN1, NEURL1B, ASAP3, MST1, SOCS3, MKNK2, NALF2, SOX9, MGAT5B, RAPGEFL1, RPL22L1, NOB1, ABCA2, GRIN3B, NDRG1, JADE2, CDH3, FES, RHOB, TRAF4, ERBB2, VNN1, LRFN1, LIPA, PDCD1LG2, FRMD8, CPT1A, CAD, TMC5, ITGB6, SP1, TC2N, SHROOM2, KBTBD11, CTSS, SHROOM1, ABCA9, GPX4, TCEA3, RALGDS, SLC25A42, RYBP, SLC26A4, VSIG4, GZMA, SLC39A14, GIMAP1, YJU2B
Column: 13071_2019_3534_MOESM1_ESM.docx-2-Gene_ID
Caption: N and EM chickens were sequenced using the Illumina platform to generate more than 7**1**  Additional file 1: Table S1. Data quality control summary. Table S2. The number of genes with different expression levels in Gallus gallus. Table S3. List of significantly upregulated genes in chicken cecal mucosa in response to Eimeria maxima infection. Table S4. List of significantly downregulated genes in chicken cecal mucosa in response to Eimeria maxima infection. Table S5. Gene expression changes for some pro-inflammatory molecules in the chicken ceca between naïve uninfected control (N) and Eimeria maxima (EM) infected group

Genes (5): CD28, LITAF, TNFRSF10B, IL6, VEGFC
Column: 13071_2019_3534_MOESM1_ESM.docx-4-Gene_ID

Paper: PMC6549307
